Paper: PMC3907375
Gene lists read by software from the paper's tables and supplementary files (Rummagene). Names were converted to human gene symbols, whatever the organism studied; row order is not kept.

Column: ppat.1003896.s008.xlsx-Sheet1-GeneSymbol
Caption: of several epidermal cytokeratins, regardless of the differentiation status of the keratinocyte (Figure S5, **Table S2**)  Effect of VZV on cytokeratins. Sample conditions are denoted with the following key: primary human keratinocytes (K); addition 3.3×104 I.U of VZV (V), addition of calcium [1.2 mM] to culture media (C) or both (CV). Mean counts per million (CPM) values are shown for each of the cytokeratins in each condition alongside log2 fold changes and FDR corrected P-values for four comparisons (KC/K, KCV/KC, KV/K and KCV/KV).(XLSX)  Click here for additional data file
Genes (34): KRT1, KRT10, KRT13, KRT14, KRT15, KRT16, KRT17, KRT18, KRT19, KRT2, KRT222, KRT23, KRT24, KRT27, KRT3, KRT33A, KRT33B, KRT34, KRT35, KRT37, KRT38, KRT4, KRT5, KRT6A, KRT6B, KRT6C, KRT7, KRT78, KRT79, KRT8, KRT80, KRT81, KRT86, KRT9

Column: ppat.1003896.s009.xlsx-Sheet1-GeneSymbol
Caption: indicate that VZV infection altered and downregulated the expression of desmosomal components (Figure 7A, **Table S3**)  Effect of VZV on desmosomal genes. Sample conditions are denoted with the following key: primary human keratinocytes (K); addition 3.3×104 I.U of VZV (V), addition of calcium to culture media (C) or both (CV). Mean counts per million (CPM) values are shown for each of the desmosomal and hemidesmosomal genes in each condition alongside log2 fold changes and FDR corrected P-values for four comparisons (KC/K, KCV/KC, KV/K and KCV/KV). VZV has a significant effect on DSC1 and DSG1 in differentiated keratinocytes.(XLSX)  Click here for additional data file
Genes (20): COL13A1, COL17A1, DSC1, DSC2, DSC3, DSG1, DSG2, DSG3, DSG4, DSP, ITGA3, ITGA6, ITGB1, JUP, LAMA5, PKP1, PKP2, PKP3, PKP4, PLEC

Column: ppat.1003896.s010.xlsx-Sheet1-GeneSymbol
Caption: less pronounced upregulation also seen in the KV samples compared to K and KC (**Table S4**)  Effect of VZV on serine protease genes. Sample conditions are denoted with the following key: primary human keratinocytes (K); addition 3.3×104 I.U of VZV (V), addition of calcium to culture media (C) or both (CV). Mean counts per million (CPM) values are shown for each of the desmosomal and hemidesmosomal genes in each condition alongside log2 fold changes and FDR corrected P-values for four comparisons (KC/K, KCV/KC, KV/K and KCV/KV).(XLSX)  Click here for additional data file
Genes (15): KLK1, KLK10, KLK11, KLK12, KLK13, KLK14, KLK15, KLK2, KLK3, KLK4, KLK5, KLK6, KLK7, KLK8, KLK9
